Paper: PMC5130022
Gene lists read by software from the paper's tables and supplementary files (Rummagene). Names were converted to human gene symbols, whatever the organism studied; row order is not kept.

Column: oncotarget-07-40491-s002.xlsx-Table_S2-Supllementary_Table_2_Somatic_mutation_data_used_to_generate_Figure_1A_with_functional_annotation
Caption: Complete mutation data used to generate the figure with functional annotation is provided in **Supplementary Table 2**
Genes (16): SAGE1, IFNG, PDGFRB, IL12A, RB1, TLR4, TP53, PDGFRA, IL36RN, IL12B, TRPM3, ADAMTS7, NRP1, PRNP, NCKAP1L, KDR

Column: oncotarget-07-40491-s003.xlsx-Table_S5-Unnamed_1
Caption: genes and pathways, and the complete results of all associations tested are provided in **Supplementary Table 5**
Genes (24): ARID1A, HGF, SAGE1, RB1, VEGFA, FGF14, MAPK14, ARID2, CTNNB1, CYP2E1, ADAMTS7, MAPK13, PDGFD, PDGFA, KRAS, MAPK1, RPS6KA3, TP53, CYP2F1, DNAJC22, EGF, TRPM3, PDGFB, MAPK4
